Gene lists read by software from the paper's tables and supplementary files (Rummagene). Names were converted to human gene symbols, whatever the organism studied; row order is not kept.

Genes (35): ACSS1, ADA2, ANKHD1, CASP2, CCND2, CD44, CD74, CDC25B, CNN2, DIAPH1, DYNC1H1, GBF1, HSP90AA1, HSPA5, HUWE1, IL2RG, NCSTN, NLRC5, PDXK, PKM, PLCG2, PML, PRDM1, PRKCB, PRKD2, PRPF8, RNF19B, SF3A1, SKAP1, SPTAN1, STAT3, TAPBP, TNFAIP3, TRIM28, TRIM52
Column: jat-31-1539.nxml-Supplemental_Table_7-Gene

Paper: PMC11537789
